Paper: PMC10315557
Gene lists read by software from the paper's tables and supplementary files (Rummagene). Names were converted to human gene symbols, whatever the organism studied; row order is not kept.

Column: jvms-85-680.pdf-0-Gene; jvms-85-680.nxml--Gene
Caption: The sequence, domain, amplicon length, and accession number of each primer are listed in **Table 1**  Primers used for real-time quantitative PCR to evaluate gene expression in canine chondrocytesGAPDHCOL2A1ACANSOX9COL1A2
Genes (5): COL2A1, COL1A2, GAPDH, ACAN, SOX9
